Paper: PMC11435775
Source: Rummagene, which extracts columns of genes from supplementary tables. Genes are given as human symbols even where the study used another organism, and not in the table's order.

Column: vaccines-12-00963.nxml-Table_1-Groups
Genes (13): C2, BAG6, CLIC1, PRB3, C4A, C5, GPANK1, C6, C6orf47, C3, F3, MSH5, F2
